Paper: PMC5399393 (part 7 of 11)
Gene lists read by software from the paper's tables and supplementary files (Rummagene). Names were converted to human gene symbols, whatever the organism studied; row order is not kept.

Column: 12864_2017_3667_MOESM4_ESM.xlsx-Sheet1-Attention_Deficit_Hyperactivity_Disorder
Caption: We retrieved from the literature [17–2**4**]  Total number of genes of each comorbid condition utilized for this study. Highlighted in blue are ASD sibling disorders. (XLSX 135 kb)
Genes (332): AANAT ABCA13 ABCB1 ABO ACP1 ADA ADCY1 ADGRL3 ADH1B ADRA1A ADRA1B ADRA2A ADRA2B ADRA2C ADRB1 ADRB2 AGRP AGT ALDH2 ALDH3A1 ALDH5A1 ALK ANK3 ANXA7 APAF1 APOE AR ARRB2 ASMT ASTN1 ASTN2 ATP2B3 ATP6V0C AUTS2 AVPR1B BABAM2 BAIAP2 BCHE BCL2 BDNF BTBD9 CACNA1C CADM2 CADPS2 CALY CAMK2B CARTPT CASP3 CASP9 CBS CCK CDH13 CDK14 CES1 CHRFAM7A CHRM2 CHRM5 CHRNA10 CHRNA2 CHRNA3 CHRNA4 CHRNA5 CHRNA6 CHRNA7 CHRNB2 CHRNB3 CHRNB4 CLOCK CMTM8 CNR1 CNR2 CNTN5 CNTNAP2 COBL COMT CPLX2 CSNK1E CTNNA2 CTSD CYP2A6 CYP2D6 DACT1 DBH DCDC2 DCLK1 DCLK2 DDC DGKH DIRAS2 DISC1 DLX1 DNAAF4 DNAJC13 DNAJC9 DOCK3 DRD1 DRD2 DRD3 DRD4 DRD5 DRG1 DTNBP1 EGFR FADS1 FADS2 FADS3 FASTK FGF10 FGF9 FIGNL1 FLNC FMR1 FOXO1 FOXP2 FTO GABRA2 GABRA3 GABRA5 GABRB3 GABRG1 GABRG3 GAD2 GDNF GFOD1 GHRL GHSR GIT1 GJB2 GNPDA2 GPR50 GPRC5B GRIK3 GRIN2A GRIN2B GRM1 GRM5 GRM7 GRM8 GSK3B GSTP1 GYPC HCN1 HCRT HCRTR1 HCRTR2 HES1 HES6 HK1 HKDC1 HLA-DRB1 HNMT HTR1A HTR1B HTR1D HTR1E HTR2A HTR2C HTR3B HTR4 HTR5A HTR6 ID2 IGF2R IL1RN IL6 IMMP2L INPP1 ISL1 ITGA1 KALRN KCNIP4 KCNJ5 KCNN3 KIAA0319 KIF16B KL LAMB1 LEP LEPR LGALS8 LIN7C LMAN2L LMO4 LRRC7 MACROD2 MAOA MAOB MAP2K5 MC3R MC4R MCHR1 MECP2 MEIS1 MSS51 MTF1 MTHFR MTNR1A MTNR1B MTR MTRR MUC1 MYO5B NCAN NDN NDUFAF2 NET1 NEUROD6 NFIL3 NGF NGFR NLGN3 NLGN4X NLRP3 NOS1 NPAS3 NPSR1 NPTX2 NPY NPY1R NPY2R NPY5R NR2E1 NR3C1 NR3C2 NR4A2 NRCAM NRG3 NSD1 NTF3 NTF4 NTM NTRK2 NTRK3 NUDT3 NXPH1 OPRD1 OPRK1 OPRL1 OPRM1 OXT OXTR PAX5 PCSK5 PER1 PER2 PIK3CG PITX3 PLEKHB1 PNMT PNOC POMC PON1 PPIG PPM1H PPP1R1B PPP2R2C PPP3CB PRKCG PRKG1 PRKN PRNP PRODH PRTG PTGIR PTPRN2 PYY RARA RARB RARG RASGRP1 RBFOX1 RELN RETN RXRA RXRB RXRG SCG5 SCN8A SEMA3A SERPINA1 SHMT1 SKOR1 SLC12A6 SLC1A1 SLC1A3 SLC24A3 SLC25A12 SLC2A3 SLC30A4 SLC6A1 SLC6A14 SLC6A2 SLC6A3 SLC6A4 SLC9A9 SLITRK1 SNAP25 SORCS1 SORCS3 ST7 STIP1 STK38 STS STX1A SYN3 SYP SYT1 SYT2 TAAR9 TACR1 TBC1D7 TCERG1L TH TMEM100 TMEM132D TNF TPH1 TPH2 TRIM32 TRMT2A TSC1 TSC2 TSPAN8 TUB UBE2H UBE3A UBL5 VWA8 WNT2 ZBBX ZDHHC8 ZNF804A

Column: 12864_2017_3667_MOESM4_ESM.xlsx-Sheet1-Autistic_Disorder
Caption: We retrieved from the literature [17–2**4**]  Total number of genes of each comorbid condition utilized for this study. Highlighted in blue are ASD sibling disorders. (XLSX 135 kb)
Genes (1020): AADAT AANAT ABAT ABCA13 ABCA7 ABCB1 ACY1 ADA ADAMTS18 ADARB1 ADCY1 ADCY5 ADH1A ADH1B ADH1C ADH4 ADH5 ADH6 ADH7 ADK ADNP ADORA2A ADORA3 ADRA1B ADRA2A ADRB2 ADSL AFF2 AFF4 AGAP1 AGBL4 AGMO AGRN AGRP AGTR2 AHI1 ALDH1A3 ALDH3A1 ALDH5A1 ALDOA ALOX5AP AMPD1 AMT ANK2 ANK3 ANKRD11 ANXA1 AOC1 AP1S2 APAF1 APBA2 APC APH1A APOE APP AR ARC ARHGAP11B ARHGAP15 ARHGAP24 ARHGEF7 ARID1B ARNT2 ARX ASH1L ASIC2 ASMT ASPA ASS1 ASTN1 ASTN2 ASXL3 ATG7 ATP10A ATP2B2 ATP6V0C ATRNL1 ATRX ATXN1 ATXN7 AUTS2 AVP AVPR1A AVPR1B BAIAP2 BBS4 BCKDK BCL11A BCL2 BDNF BHMT BICDL1 BIN1 BRAF BRCA2 BRD2 BTAF1 C12orf57 C4B CA6 CACNA1B CACNA1C CACNA1D CACNA1F CACNA1G CACNA1H CACNA1I CACNA2D3 CACNB2 CADM1 CADPS2 CALCRL CALM1 CAMK2B CAMK4 CAMSAP2 CAMTA1 CAPRIN1 CAPRIN2 CARTPT CASK CASP3 CASP9 CBS CC2D1A CCDC148 CCK CCL2 CCL5 CD38 CD40LG CD44 CD99L2 CDC42BPB CDH10 CDH11 CDH22 CDH8 CDH9 CDK14 CDK5 CDKL4 CDKL5 CDKN1B CECR2 CELF4 CELF6 CEP290 CEP41 CGA CHD2 CHD7 CHD8 CHMP2B CHRM3 CHRM5 CHRNA4 CHRNA7 CHRNB3 CHST5 CIB2 CIMAP1D CLOCK CLSTN3 CLTCL1 CMIP CNR1 CNR2 CNTN3 CNTN4 CNTN5 CNTN6 CNTNAP2 CNTNAP3 CNTNAP4 CNTNAP5 COBL COL11A1 COMT COP1 COQ5 CPA2 CPLX2 CREBBP CRK CRKL CRP CSDE1 CSMD1 CSNK1D CSNK1E CSRNP3 CTCF CTNNA3 CTNNB1 CTSG CTTNBP2 CUL3 CUX2 CX3CR1 CXCL8 CXCR3 CYFIP1 CYP11A1 CYP11B1 CYP17A1 CYP19A1 CYP1A1 CYP1B1 CYP21A2 CYP2D6 CYP3A4 CYP7A1 DAB1 DAGLA DAO DAOA DAPK1 DAPP1 DBH DCLK2 DCTN5 DCUN1D1 DCX DDC DDX11 DDX53 DEAF1 DEPDC5 DGCR2 DGCR6 DHCR7 DIAPH3 DIP2A DIPK2A DISC1 DLG2 DLG3 DLG4 DLGAP2 DLGAP3 DLX1 DLX2 DLX6 DMD DMPK DNAAF4 DNAJC19 DNER DNM1 DNM1L DOC2A DOCK10 DOCK3 DOCK4 DOLK DPP10 DPP6 DPYD DRD1 DRD2 DRD3 DRD4 DRD5 DRG1 DRP2 DSCAM DST DTNBP1 DUSP22 DYDC1 DYDC2 DYRK1A EEF1A2 EFR3A EGF EGR2 EHMT1 EIF1AY EIF4E EIF4EBP2 EMD EML1 EN2 ENO2 EP300 EP400 EPC2 EPHA6 EPHB2 EPHB6 EPS8 ERBB4 ERG ESR1 ESR2 ESRRB ETFB EXOC6B EXT1 F13A1 FABP3 FABP5 FABP7 FAM120C FAM135B FAM43A FAN1 FASTK FAT1 FBXO15 FBXO33 FBXO40 FCER2 FER FEZF1 FEZF2 FGA FGD1 FGFBP3 FHIT FIGNL1 FLT1 FMN1 FMNL2 FMR1 FOLH1 FOLR2 FOSB FOXG1 FOXO1 FOXP1 FOXP2 FRK FRMPD4 FSHB FYN GABBR2 GABRA1 GABRA2 GABRA3 GABRA4 GABRA5 GABRA6 GABRB1 GABRB3 GABRD GABRG1 GABRG3 GABRQ GAD1 GAD2 GALNT13 GALNT14 GAN GAP43 GAS2 GATA2 GATM GCH1 GCHFR GCNT2 GFAP GHRL GHSR GIGYF1 GLO1 GLRA2 GLRX3 GMPR GNA14 GNAS GNB1L GOLM2 GPC6 GPD2 GPHN GPR139 GPR37 GPX1 GRIA3 GRID1 GRID2 GRIK2 GRIK3 GRIN1 GRIN2A GRIN2B GRIP1 GRM1 GRM4 GRM5 GRM7 GRM8 GRPR GSK3B GSN GSTM1 GSTP1 GTF2I GUCY1A2 HCFC1 HCN1 HCRT HCRTR1 HCRTR2 HDAC4 HDAC6 HEPACAM HERC2 HES1 HES6 HFE HGF HIRIP3 HLA-A HLA-B HLA-DRB1 HMGN1 HNRNPH2 HOMER1 HOXA1 HOXB1 HOXD11 HOXD12 HOXD13 HR HRAS HS3ST5 HSD11B1 HSD17B10 HSD17B2 HSD17B3 HSD17B4 HTR1A HTR1B HTR1D HTR1E HTR2A HTR2B HTR2C HTR3A HTR3B HTR3C HTR4 HTR5A HTR6 HTR7 HUWE1 HYDIN ICA1 IFI16 IGF1 IGF2 IL10 IL1R2 IL1RAPL1 IL1RAPL2 IL1RN IL2 IL4 IL5 IL6 IMMP2L ING3 INPP1 INS INSIG1 IPO8 IQSEC2 ITGA4 ITGB3 ITGB7 ITPR1 JAKMIP1 JARID2 JMJD1C KANK1 KATNAL2 KCND2 KCNJ10 KCNJ2 KCNJ3 KCNK9 KCNMA1 KCNN3 KCNQ2 KCNQ3 KCNQ5 KCNT1 KCTD13 KDM5B KDM5C KDM6B KHDRBS2 KIAA0319L KIAA1586 KIF5C KIR2DS1 KIR2DS4 KIR2DS5 KIR3DS1 KIT KLC2 KMO KMT2C KMT2E KMT5B KPTN KRT8 L1CAM LAMA1 LAMB1 LAMB4 LAMC3 LASP1 LEP LEPR LHB LHCGR LHFPL3 LIN7B LMX1B LRFN5 LRP2 LRP8 LRPPRC LRRC1 LRRC7 LRRN1 LRRN3 LSG1 LZTS2 MACROD2 MACROH2A1 MAGED1 MAGEL2 MAOA MAOB MAP2 MAP2K1 MAP2K2 MAP3K14 MAPK1 MAPK3 MAPK8IP2 MAPT MARK1 MAZ MBD1 MBD3 MBD4 MBD5 MBD6 MBP MC3R MC4R MCC MCHR1 MCM7 MCPH1 MDGA2 MECP2 MED12 MED13L MEF2C MET MFSD6 MIB1 MKRN3 MOG MRTFB MSN MSR1 MT1A MTF1 MTHFR MTNR1A MTNR1B MTR MTRR MTX2 MUC1 MYH4 MYLIP MYO16 MYO1A MYO1D MYO9B MYT1L NAA15 NBEA NCKAP1 NCKAP5 NCKAP5L NCOA5 NDEL1 NDN NDUFA5 NDUFB6 NEDD4 NEFL NELL1 NEUROG1 NEXMIF NF1 NFIA NFIL3 NGF NGFR NHLRC1 NIPA1 NIPA2 NIPBL NKX2-5 NLGN1 NLGN2 NLGN3 NLGN4X NLGN4Y NLRP3 NOS1 NOS1AP NOS2 NOSTRIN NPAS2 NPTX2 NPY NPY1R NPY2R NPY5R NR2E1 NR3C2 NR4A2 NRAS NRCAM NRG1 NRP2 NRXN1 NRXN2 NRXN3 NSD1 NSF NSMCE3 NTF3 NTF4 NTNG1 NTRK1 NTRK2 NTRK3 NXPH1 OCA2 OGT OMG OPHN1 OPRD1 OPRK1 OPRL1 OPRM1 OR1C1 OSBPL6 OTX1 OXT OXTR P2RX4 PAFAH1B1 PAH PANX1 PANX2 PARD3B PATJ PAX5 PAX6 PCBD1 PCDH10 PCDH15 PCDH19 PCDH8 PCDH9 PCDHA1 PCDHA10 PCDHA11 PCDHA12 PCDHA13 PCDHA2 PCDHA3 PCDHA4 PCDHA5 PCDHA6 PCDHA7 PCDHA8 PCDHA9 PCDHAC1 PCDHAC2 PCDHGA11 PDE1C PDE4A PDE4B PDZD4 PDZK1 PECR PER1 PER2 PEX7 PHF2 PHF8 PIK3CA PIK3CG PIK3R1 PIK3R2 PINX1 PITX1 PITX3 PLAUR PLCB1 PLCD1 PLD5 PLN PLXNA4 PNOC POGZ POMC POMGNT1 PON1 POR POT1 POU6F2 PPFIA1 PPIG PPP1R1B PPP1R3F PPP4C PPT2 PRICKLE1 PRICKLE2 PRKCB PRKD1 PRKN PRL PRLR PRODH PRSS38 PRUNE2 PSD3 PSMB5 PSMD10 PTCHD1 PTEN PTGER3 PTGIR PTGS2 PTK2 PTPN11 PTPN5 PTPRB PTPRC PTPRN2 PTPRT PTPRZ1 PTS PXDN PYY QDPR RAB11FIP5 RAB19 RAB39B RAC1 RAF1 RAI1 RAPGEF4 RARA RARB RARG RASD1 RASGRP1 RASSF5 RB1CC1 RBFOX1 RBM8A RBMS3 REEP3 RELN RERE RETN RFC1 RGS7 RHOXF1 RIMS1 RIMS3 RNPS1 ROBO1 ROBO2 ROBO3 ROBO4 RORA RPL10 RPP25 RPS6KA2 RPS6KA3 RS1 RXRA RXRB RXRG RYR3 SAE1 SATB2 SBF1 SCFD2 SCG5 SCN1A SCN2A SCN7A SCN8A SCP2 SDC2 SDK1 SEMA5A SERPINE1 SETBP1 SETD2 SETD5 SETDB1 SETDB2 SEZ6L2 SFT2D1 SGSH SGSM3 SH3KBP1 SHANK1 SHANK2 SHANK3 SHBG SHH SHMT1 SLC12A6 SLC13A1 SLC16A3 SLC16A7 SLC19A1 SLC1A1 SLC1A3 SLC22A15 SLC24A2 SLC25A12 SLC25A13 SLC25A14 SLC25A24 SLC25A27 SLC29A4 SLC30A4 SLC30A5 SLC35A3 SLC38A10 SLC39A11 SLC4A10 SLC6A1 SLC6A14 SLC6A2 SLC6A3 SLC6A4 SLC6A8 SLC7A5 SLC9A6 SLC9A9 SLIT3 SLITRK5 SMG6 SMO SNAP25 SND1 SNRPN SNTG2 SNX19 SOD1 SORCS1 SORCS3 SOX5 SPAST SPON1 SPR SRC SRD5A1 SRD5A2 SRY ST6GALNAC4 ST7 ST8SIA2 STK38 STK39 STS STX1A STXBP1 STXBP5 SUCLG2 SULT2A1 SUMO1 SYAP1 SYN1 SYN2 SYN3 SYNE1 SYNGAP1 SYT17 SYT3 TAC1 TAF1C TAF1L TAOK2 TAS2R1 TBC1D5 TBC1D7 TBL1X TBL1XR1 TBL1Y TBR1 TBX1 TBXT TCF20 TCF4 TCF7L2 TCN2 TDO2 TEAD1 TERB2 TET1 TFPI TGFB1 TGM3 TH THBS1 THRA TLK2 TM4SF20 TMEM100 TMEM185A TMEM231 TMLHE TNF TNIP2 TNRC6B TOMM20 TOP1 TOP3B TPH1 TPH2 TPO TRAPPC9 TRIM32 TRIM33 TRIO TRIP12 TRPC6 TRPM1 TRPV1 TSC1 TSC2 TSN TSPAN12 TSPAN7 TSPO TSPOAP1 TTI2 TTN TUB TUBGCP5 TYR UBA6 UBE2A UBE2H UBE3A UBE3B UBE3C UBL5 UBL7 UBR5 UBR7 UPB1 UPF2 UPF3B UPP2 USP18 USP9X USP9Y VASH1 VEGFA VGF VIL1 VIP VIPR1 VLDLR VPS13B VWA8 WAC WDFY3 WFS1 WNK3 WNT1 WNT2 XIRP1 XIRP2 XPC XPO1 YEATS2 YTHDC2 YWHAB YWHAE YWHAZ ZBBX ZBTB16 ZBTB20 ZMYND11 ZNF18 ZNF385B ZNF407 ZNF517 ZNF713 ZNF8 ZNF804A ZNF827 ZSWIM5

Column: 12864_2017_3667_MOESM4_ESM.xlsx-Sheet1-Autoimmune_Disorders
Caption: We retrieved from the literature [17–2**4**]  Total number of genes of each comorbid condition utilized for this study. Highlighted in blue are ASD sibling disorders. (XLSX 135 kb)
Genes (1247): A2M AARD ABCA7 ABCB1 ABCC1 ABCC2 ABCC3 ABCC4 ABCF1 ABCG2 ABHD16A ABLIM1 ABO ACADS ACAN ACE ACP1 ACTN3 ACTN4 ACVRL1 ADA ADAD1 ADAM17 ADAMTS12 ADAMTS7 ADIPOQ ADORA2A ADORA3 ADRA1A ADRB1 ADRB2 ADRB3 AFF1 AFF3 AGER AGFG1 AGPAT1 AGT AGTR1 AHR AICDA AIF1 AIM2 AIRE ALDH2 ALPL AMPD1 ANGPT1 ANK1 ANKH ANKRD1 ANKRD55 ANKS1A ANO3 ANO6 ANPEP ANTXR2 ANXA3 ANXA5 APCS APOB APOBEC3G APOC1 APOE APOH APOL1 APOL3 APOM APOO AR ARAP1 ARHGAP26 ARHGAP4 ARHGAP45 ARHGEF3 ARID5B ARL15 ASPN ATAT1 ATF6B ATG16L1 ATG5 ATG7 ATIC ATP6V1G2 ATXN2 AVPR2 B2M B3GALT4 B3GNT2 BACH2 BAG6 BAK1 BANK1 BCHE BCL2 BCL2A1 BDNF BLK BLTP1 BLTP3A BMP8A BMPR2 BRD2 BSN BTLA BTNL2 C1GALT1 C1QA C1QB C1QBP C1QC C1R C2 C2CD4B C3 C4A C4B C5 C6orf15 C6orf47 C7 C9orf72 CACNA1A CACNA2D3 CADPS CALCR CALCRL CARD11 CARD8 CARD9 CASP1 CASP12 CASP7 CASP8 CAT CAV1 CAV2 CBLB CBLN2 CBS CCHCR1 CCL1 CCL11 CCL13 CCL14 CCL2 CCL20 CCL21 CCL26 CCL3 CCL3L1 CCL5 CCL7 CCL8 CCN2 CCND1 CCND2 CCND3 CCNDBP1 CCNT1 CCNT2 CCR2 CCR3 CCR5 CCR6 CCR7 CD101 CD109 CD14 CD19 CD2 CD209 CD22 CD226 CD24 CD244 CD247 CD27 CD274 CD276 CD28 CD36 CD38 CD3G CD4 CD40 CD40LG CD44 CD46 CD58 CD69 CD70 CD80 CD83 CD84 CD86 CD8A CD8B CD99 CDC37 CDH13 CDHR5 CDK5RAP2 CDK6 CDK7 CDK9 CDKAL1 CDKN1A CDKN1B CDKN2A CDKN2B CDSN CEP72 CFB CFH CFHR1 CFHR2 CFHR3 CFHR4 CFHR5 CFTR CHD6 CHI3L1 CHRM3 CHST11 CHUK CIITA CLEC12A CLEC16A CLEC1B CLEC4A CLEC4E CLEC6A CLIC1 CMTM4 CNBP CNMD CNOT3 CNR1 CNTN5 COG6 COL11A2 COL15A1 COL6A1 COL9A2 COMMD1 COMT COTL1 CR1 CR1L CR2 CRH CRP CSF2 CSK CSMD1 CSNK2B CTDP1 CTLA4 CTSH CUL1 CUTA CX3CR1 CXCL10 CXCL12 CXCL8 CXCR1 CXCR2 CXCR3 CXCR5 CYBA CYP11B2 CYP17A1 CYP19A1 CYP1A1 CYP1A2 CYP20A1 CYP21A2 CYP2B6 CYP2C19 CYP2C8 CYP2C9 CYP2D6 CYP2E1 CYP39A1 CYP3A5 CYP4F2 DAXX DBP DCTN5 DDAH2 DDR1 DDX6 DEFB1 DEFB4A DGKQ DHFR DHODH DHX16 DIAPH3 DKK1 DNAJA1 DNASE1 DNASE1L3 DNASE2 DNMT1 DNMT3B DPP4 DPYD DRAM1 DRD3 DRD4 DUSP1 EBF1 EDIL3 EDN1 EDNRA EDNRB EFNA5 EGFL8 EGFR EGR2 EHMT2 EIF2AK2 EIF2S3 EIF4H ELF1 ELP1 EMCN EMSY ENG ENOSF1 EPB41 EPHX1 ERAP1 ERAP2 ERBB3 ERC2 ERCC2 ESR1 ESR2 ETS1 EVI5L EXOC4 EXOC5 EYA4 EZR F13A1 F2 F5 FADD FAM135A FAM167A FAM177A1 FAM78B FAS FASLG FBN1 FBXO38 FCAMR FCAR FCER1A FCGR2A FCGR2B FCGR2C FCGR3A FCGR3B FCGRT FCN1 FCN2 FCN3 FCRL3 FCRL4 FCRL5 FEN1 FER FGB FGF9 FGG FKBP4 FKBPL FLG FLI1 FLNB FLOT1 FLT1 FMR1 FOLH1 FOLR1 FOXJ1 FOXJ3 FOXO1 FOXO3 FOXP3 FPGS FRS2 FSTL1 FTH1 FYB1 FYN GAB1 GAB2 GABBR1 GABPA GABRB3 GAS6 GATA3 GBP1 GBP6 GC GCH1 GCKR GDF15 GGH GHRL GHSR GIMAP5 GIN1 GLDC GNAQ GNB3 GNL1 GP1BA GP2 GP6 GPANK1 GPR132 GPR137B GPSM3 GPX1 GRB10 GRB2 GRIA4 GSDMB GSR GSTM1 GSTM4 GSTP1 GSTT1 GSX2 GTF2H4 GTF2I GTF2IRD1 GYPA GYPB GYPC GZMB HAND1 HAPLN1 HAS2 HAVCR1 HAVCR2 HCFC1 HCK HCLS1 HFE HGF HHAT HIF1A HIPK1 HJV HLA-A HLA-B HLA-C HLA-DMA HLA-DMB HLA-DOA HLA-DOB HLA-DPA1 HLA-DPB1 HLA-DQA1 HLA-DQA2 HLA-DQB1 HLA-DQB2 HLA-DRA HLA-DRB1 HLA-DRB3 HLA-DRB4 HLA-DRB5 HLA-E HLA-F HLA-G HMGCS2 HMOX1 HPRT1 HRH4 HSD17B8 HSP90AA1 HSP90AB1 HSPA1A HSPA1B HSPA1L HSPA2 HSPD1 HTR1A HTR2A HTR3A HTR3B HTRA1 HTT ICA1 ICAM1 ICAM2 ICAM3 ICAM4 ICAM5 ICOS ICOSLG IDO1 IER3 IFI16 IFIH1 IFNA1 IFNA17 IFNA2 IFNA5 IFNAR1 IFNB1 IFNG IFNGR1 IFNGR2 IFNK IFNLR1 IGF1 IGF1R IGK IKBKB IKBKE IKZF1 IKZF3 IL10 IL10RA IL10RB IL11RA IL12A IL12B IL12RB1 IL12RB2 IL13 IL13RA1 IL13RA2 IL15 IL16 IL17A IL17F IL17RA IL18 IL18RAP IL19 IL1A IL1B IL1R1 IL1R2 IL1RN IL2 IL20 IL21 IL21R IL22 IL23A IL23R IL24 IL27 IL2RA IL2RB IL3 IL33 IL33R IL36A IL36B IL36G IL36RN IL37 IL38 IL4 IL4R IL5 IL6 IL6R IL6ST IL7 IL7R IL9R IMPDH1 IMPDH2 INAVA INHBC INS IP6K3 IRAK1 IRAK1BP1 IRAK3 IRAK4 IRF1 IRF2 IRF3 IRF4 IRF5 IRF6 IRF7 IRF8 IRGM ITGA1 ITGA2 ITGA2B ITGA4 ITGAL ITGAM ITGAV ITGAX ITGB1 ITGB2 ITGB3 ITGB4 ITLN1 ITPA ITPKB ITPR3 ITSN2 JAK2 JAM2 JAZF1 JMJD1C JMY JUN KCNA5 KDM5A KDR KIAA0319 KIF21B KIF5A KIFC1 KIR2DL1 KIR2DL2 KIR2DL3 KIR2DL4 KIR2DL5A KIR2DL5B KIR2DS1 KIR2DS2 KIR2DS3 KIR2DS4 KIR2DS5 KIR3DL1 KIR3DL2 KIR3DL3 KIR3DS1 KIT KLF12 KLHDC1 KLK1 KLRC1 KLRC2 KLRD1 KLRK1 KPNA1 KREMEN1 L1CAM LAIR2 LAMA1 LAMC1 LAT LBH LCE3B LCE3C LCK LCP2 LDLR LEMD2 LEP LGALS2 LGALS3 LIF LIG4 LILRA2 LILRA3 LILRB1 LILRB4 LMAN1 LPAR1 LPP LRP5 LRRC18 LRRC20 LRRC74A LRRK2 LSM2 LST1 LTA LTB LTBR LUM LY6G5B LY6G5C LY6G6C LY6G6F LY9 LYN LYRM4 M1AP MACIR MACO1 MAFB MAL MAN2A1 MAOA MAP2K3 MAP2K6 MAP3K1 MAP3K14 MAP3K7 MAPK13 MAPK14 MAPKAPK2 MAS1L MASP1 MASP2 MAVS MBD4 MBL2 MBP MCCD1 MDC1 MDGA2 MDM2 MECP2 MEFV MERTK METTL9 MFGE8 MIA3 MICA MICB MIF MKNK1 MLN MMEL1 MMP1 MMP12 MMP13 MMP14 MMP2 MMP3 MMP7 MMP9 MNDA MOB3B MOG MPG MPIG6B MPO MRPS18B MS4A1 MSH5 MSRA MST1 MSX2 MT-ND5 MTHFD1 MTHFR MTMR3 MTNR1A MTNR1B MTR MTREX MTRR MUC19 MUC21 MUC5B MUCL3 MYD88 MYH9 MYO18B MYO3A MYO9B MYT1L NAA10 NAA25 NAMPT NAT1 NAT2 NAV2 NBN NCF1 NCF2 NCR3 NDST3 NDUFAB1 NDUFS4 NELFE NELL1 NEU1 NFAT5 NFATC1 NFATC2 NFATC3 NFATC4 NFE2L2 NFKB1 NFKB2 NFKBIA NFKBIB NFKBIE NFKBIL1 NHLH2 NKAPL NKIRAS1 NKIRAS2 NKX2-3 NKX2-5 NLRC4 NLRP1 NLRP3 NMNAT2 NOD1 NOD2 NOS1 NOS2 NOS3 NOTCH4 NPHS2 NPM1 NPSR1 NQO1 NQO2 NR2F2 NR3C1 NREP NRM NRXN3 NTNG1 OAS1 OAS2 OAS3 OAZ1 OGG1 OLIG3 OPN1LW OPRM1 OR11A1 OR12D2 OR12D3 OR14J1 OR2B3 OR2H1 OR2H2 OR2J2 OR2J3 OR2W1 OR5V1 ORAI1 ORMDL3 OS9 OSMR P2RX7 PADI2 PADI4 PALB2 PARP1 PAX2 PBX2 PDCD1 PDCD1LG2 PDE2A PDE3A PDGFRA PDZD2 PECAM1 PEX5L PFDN6 PGR PHF1 PHIP PHLDB1 PHRF1 PIBF1 PIK3C3 PIK3CG PIP4K2C PKN1 PLAT PLAU PLAUR PLB1 PLCG1 PLCL1 PLCL2 PLD4 PLPP3 PMS2 POFUT2 POLR1G POLR1H PON1 PON3 POU5F1 PPARG PPARGC1B PPIA PPM1H PPP1R10 PPP1R11 PPP1R12B PPP1R18 PPP1R9A PPP2CA PPT2 PRDM1 PRF1 PRKCB PRKCH PRKCQ PRKN PRKRA PRL PRLR PRORP PRR3 PRRC2A PRRT1 PSD3 PSMA6 PSMB8 PSMB9 PSMD7 PSMG2 PSORS1C1 PSORS1C2 PSRC1 PSTPIP1 PTEN PTGER4 PTGES PTGS2 PTN PTPN11 PTPN13 PTPN2 PTPN22 PTPN6 PTPRC PTPRM PTPRT PTTG1 PUS10 PXK PYHIN1 RAB27A RAB4A RABGAP1L RAD51B RAD52 RAF1 RAG1 RAMP2 RARRES2 RASGRP1 RASGRP3 RAVER2 RBFOX1 RBM17 RBMS3 RBPJ RDX REL RELA RELB RENBP RETN RFC1 RGL2 RGS1 RGS4 RGS6 RHOB RING1 RIPK1 RIPK2 RNF39 RNF5 RNPEPL1 RO60 RPP21 RPS18 RPS6KA4 RPS6KA5 RSBN1 RSRP1 RTKN2 RUNX1 RUNX3 RXRB SAA1 SALL1 SAMHD1 SAPCD1 SCGB1A1 SCHIP1 SCN9A SCNN1A SCUBE1 SELE SELENOS SELL SELP SERPINA1 SERPINA6 SERPINB2 SERPINE1 SERPING1 SFTA2 SFTPB SFTPD SH2B3 SH2D1A SH2D2A SHBG SHMT1 SIAE SIGIRR SIGLECL1 SIRT1 SKIC2 SLAMF1 SLAMF7 SLC11A1 SLC15A4 SLC19A1 SLC20A2 SLC22A2 SLC22A23 SLC22A4 SLC22A5 SLC25A40 SLC26A2 SLC39A7 SLC44A4 SLC46A1 SLC5A11 SLC6A3 SLC6A4 SLC7A7 SLCO1B1 SLCO1C1 SMAD3 SMOC2 SMURF1 SNAP25 SNAPC4 SNTB1 SOCS1 SOCS3 SOD1 SOD2 SOD3 SOS1 SOST SOX5 SPAG16 SPARC SPP1 SPRED2 SPTA1 SPTB ST8SIA2 ST8SIA4 STAT1 STAT2 STAT3 STAT4 STAT5A STAT6 STK17A SUMO4 SYK SYNGAP1 TAAR1 TAB1 TAB2 TACR1 TAGAP TANK TAP1 TAP2 TAPBP TAPBPL TAX1BP1 TBKBP1 TBL1XR1 TBX1 TBX21 TBXT TCF19 TCF7L2 TDRD9 TET3 TF TGFB1 TGFB1I1 TGFB2 TGFB3 TGFBR1 TGFBR2 TGFBR3 TGM6 THY1 TIMD4 TIMELESS TIMMDC1 TIMP1 TIMP2 TIMP4 TIRAP TLR1 TLR10 TLR2 TLR3 TLR4 TLR5 TLR6 TLR7 TLR8 TLR9 TMEM187 TMEM39A TNF TNFAIP1 TNFAIP3 TNFRSF10A TNFRSF11A TNFRSF11B TNFRSF13B TNFRSF13C TNFRSF14 TNFRSF17 TNFRSF18 TNFRSF1A TNFRSF1B TNFRSF4 TNFRSF6B TNFSF10 TNFSF11 TNFSF12 TNFSF13 TNFSF13B TNFSF15 TNFSF4 TNIP1 TNIP2 TNPO3 TNXB TP53 TPH2 TPMT TRADD TRAF1 TRAF3IP2 TRAF5 TRAF6 TRB TREH TREX1 TREX2 TRHDE TRIM10 TRIM15 TRIM21 TRIM26 TRIM27 TRIM31 TRIM39 TRIM40 TRIM5 TRIM72 TSBP1 TSC22D1 TSHR TSPAN8 TTC7A TTPA TUBB TXNDC5 TYK2 TYMS UBA1 UBASH3A UBD UBE2L3 UCP2 UGT1A1 UGT1A7 UGT2B17 UGT2B7 UNC13D UNG UQCC2 UTS2 VAMP1 VARS1 VARS2 VAV1 VAV2 VAV3 VCAM1 VDR VEGFA VILL VIPR1 VKORC1 VPREB1 VPS52 VSIG2 VTCN1 VWA7 WDFY4 WDR46 WFDC1 WHR1 XDH XIAP XKR6 XPO1 XRCC1 XRCC3 XRCC4 XXYLT1 YBX1 ZAP70 ZBTB20 ZBTB22 ZBTB9 ZC3HC1 ZDHHC1 ZEB1 ZFAND6 ZFAT ZFP36 ZFP57 ZGPAT ZNF300 ZNF311 ZNF365 ZNF391 ZNF77 ZPBP2 ZPR1

Column: 12864_2017_3667_MOESM4_ESM.xlsx-Sheet1-Bipolar_Spectrum_Disorders
Caption: We retrieved from the literature [17–2**4**]  Total number of genes of each comorbid condition utilized for this study. Highlighted in blue are ASD sibling disorders. (XLSX 135 kb)
Genes (958): AANAT AARD ABCA13 ABCB1 ABCB4 ABI3BP ABLIM1 ACAP2 ACE ACHE ACSM1 ACTN2 ADA ADAD1 ADAM10 ADAMTS16 ADCY2 ADCY3 ADCY8 ADCY9 ADCYAP1 ADCYAP1R1 ADGRA3 ADM ADORA2A ADORA2B ADORA3 ADRA1A ADRA1B ADRA1D ADRA2A ADRA2C ADRB1 ADRB2 AGMAT AGT AGTR1 AKAP13 AKAP9 AKR1C4 AKR1D1 AKT1 AKTIP ALDH2 ALDH5A1 ALOX12 AMBRA1 ANGPT1 ANK2 ANK3 ANKK1 APOB APOD APOE APP AR ARHGAP35 ARHGEF5 ARHGEF7 ASAH1 ASCL1 ASIC2 ASMT ASTN1 ASTN2 ATF2 ATF4 ATF5 ATP10A ATP13A4 ATP1A1 ATP1A2 ATP1A3 ATP2A2 ATXN1 AUTS2 AVP AVPR1A AVPR1B AVPR2 B3GALT5 BABAM2 BCL11A BCL2 BCL9 BCR BDH1 BDKRB1 BDKRB2 BDNF BHLHE40 BHLHE41 BMAL1 BMAL2 BRD1 BSN BTBD16 C2 C9orf72 CA3 CACNA1A CACNA1B CACNA1C CACNA1E CACNA2D1 CACNA2D4 CACNB2 CACNG2 CACNG5 CALCA CALCB CAMK1 CAMK2A CAMK2B CAMKK2 CAPN6 CARTPT CASP3 CASP9 CAT CBLN2 CBS CCDC50 CCDC91 CCK CCKAR CCKBR CCL2 CCL24 CCNC CCR6 CDC25B CDH12 CDH13 CDH7 CDK14 CDKN2B CENPC CFAP91 CFB CFH CHAT CHL1 CHMP1B CHRFAM7A CHRM1 CHRM2 CHRM3 CHRM4 CHRM5 CHRNA1 CHRNA10 CHRNA2 CHRNA3 CHRNA4 CHRNA5 CHRNA6 CHRNA7 CHRNA9 CHRNB1 CHRNB2 CHRNB3 CHRNB4 CHRND CHRNE CHRNG CIT CLDN16 CLEC1B CLINT1 CLOCK CMTM8 CNP CNR1 CNR2 CNTF CNTFR CNTN1 CNTN2 CNTN3 CNTN5 CNTN6 CNTNAP1 CNTNAP2 CNTNAP5 COL21A1 COMT CORT CPLX1 CPLX2 CPN2 CPO CPVL CR1 CREB1 CREB3 CREBBP CREM CRH CRHBP CRHR1 CRHR2 CRIPT CRP CRY1 CRY2 CSF2RB CSMD1 CSNK1D CSNK1E CSNK2A1 CTLA4 CTNND2 CTSG CTSH CUX2 CYP2D6 CYP3A4 CYP3A43 CYTH4 DAO DAOA DBH DBI DBP DCLK1 DCTN5 DDC DDIT3 DGCR6 DGKH DGKI DGKZ DIO2 DIRAS2 DISC1 DLG1 DLG2 DLG3 DLGAP4 DMRT1 DMTF1 DNMT1 DOCK9 DOK5 DPP10 DPP6 DPY19L3 DPYSL2 DRD1 DRD2 DRD3 DRD4 DRD5 DRG1 DRP2 DSCAM DTNA DTNBP1 DUSP6 DYNC2I1 DYNLT2B EGF EGFR EGR1 EGR2 EGR3 EGR4 EIF4H ENDOV EPHA5 ERBB3 ERBB4 EREG ERG ESR1 ETNPPL FAAH FABP3 FABP5 FABP7 FADS1 FADS2 FAM135A FAM43A FAT1 FAT4 FBN1 FBXL3 FBXO38 FBXO45 FEZ1 FGFR2 FIGNL1 FKBP5 FMN1 FOXO3 FOXP1 FOXP2 FOXQ1 FTO FXN FYN FYTTD1 FZD2 FZD3 FZD9 GABBR1 GABBR2 GABRA1 GABRA2 GABRA3 GABRA4 GABRA5 GABRA6 GABRB1 GABRB2 GABRB3 GABRD GABRE GABRG1 GABRG2 GABRG3 GABRP GABRQ GABRR1 GABRR2 GABRR3 GAD1 GAD2 GADL1 GAL GALR1 GALR2 GALR3 GCH1 GCLC GCLM GCNT2 GDF2 GDNF GFAP GHRH GHRHR GLO1 GLRA1 GLRA2 GLRA3 GLRB GLS2 GMFB GNAL GNAS GNB1L GNB3 GNG2 GNL3 GNRH1 GNRH2 GNRHR GPC5 GPR50 GPR78 GPR88 GPRIN2 GPX1 GPX3 GRIA1 GRIA2 GRIA3 GRIA4 GRID1 GRIK1 GRIK2 GRIK3 GRIK4 GRIK5 GRIN1 GRIN2A GRIN2B GRIN2C GRIN2D GRIN3A GRIN3B GRIP1 GRK3 GRM1 GRM2 GRM3 GRM4 GRM5 GRM6 GRM7 GRM8 GRN GRP GSK3A GSK3B GSTM1 GSTT1 GSTZ1 HCAR2 HCN4 HCRTR1 HCRTR2 HES1 HJV HKDC1 HLA-A HLA-B HLA-C HLA-DQA1 HLA-DQB1 HLA-DRB1 HLA-E HLA-G HMG20A HMGCS2 HMGXB4 HNF4A HOMER1 HOMER2 HOXA1 HSD11B1 HSD11B2 HSD3B2 HSP90B1 HSPA1L HSPA4 HSPA5 HTR1A HTR1B HTR1D HTR1E HTR1F HTR2A HTR2B HTR2C HTR3A HTR3B HTR4 HTR5A HTR6 HTR7 HYPK IFI44L IFNG IFT27 IFT54 IGF1 IGFBP7 IL10 IL1B IL1RN IL2 IL23R IL2RB IL4 IL6 IMMP2L IMPA1 IMPA2 INHBA INPP1 INPP5B ITGA9 ITIH1 ITIH3 ITIH4 ITPR2 JAM3 KAT6B KCNH7 KCNIP4 KCNJ11 KCNJ3 KCNJ6 KCNN3 KCNQ2 KCNQ3 KCTD12 KIF13A KLHDC1 KLK8 KMO KNG1 L1CAM LAMP3 LEP LEPR LHCGR LIF LMAN2L LMLN LMO4 LRRC15 LRRC7 LSAMP LSG1 LTA LYN M1AP MAB21L1 MAD1L1 MAGI1 MAGI2 MAOA MAOB MAP1A MAPK1 MAPK8IP2 MARK1 MB21D2 MBP MC5R MCHR1 MCHR2 MDGA1 MDK MECP2 MED12 MEGF10 MELTF MGAT4A MLC1 MMP10 MMP3 MMP9 MPPE1 MRLN MT-CYB MT-ND1 MT-ND2 MT-ND3 MT-ND4L MT-ND5 MT-ND6 MTARC2 MTHFD1 MTHFR MTNR1A MTNR1B MTR MTRR MUC1 MUC4 MYO18B MYO5B NAA25 NALCN NAPEPLD NAPG NBEA NCALD NCAM1 NCAM2 NCAN NCBP2 NCKAP5 NCOA2 NCOR2 NDE1 NDEL1 NDN NDST3 NDUFAB1 NDUFB6 NDUFS7 NDUFV2 NEK4 NET1 NEUROD1 NEUROD2 NEUROD4 NEUROD6 NEUROG1 NFIA NFIL3 NGF NGFR NIPA1 NLGN1 NLGN2 NLGN4X NNMT NOD2 NOS1 NOS1AP NOS2 NOS3 NOTCH3 NOTCH4 NPAS2 NPAS3 NPPA NPPB NPPC NPR1 NPR2 NPR3 NPTX1 NPTX2 NPY NPY1R NPY2R NPY5R NQO1 NR1D1 NR1I2 NR2E1 NR2F2 NR3C1 NR3C2 NR4A1 NR4A2 NR4A3 NRAP NRCAM NRG1 NRG2 NRG3 NRGN NRP1 NRXN1 NRXN2 NRXN3 NSD1 NSF NSMCE2 NSUN4 NT5DC1 NTF3 NTF4 NTRK1 NTRK2 NTRK3 NTS NTSR1 NTSR2 NUMB NXN OCA2 OLIG3 OPA1 OPRD1 OPRK1 OPRL1 OPRM1 OS9 OSM OTX2 OXT OXTR P2RX4 P2RX7 PAFAH1B1 PAH PAK5 PALB2 PARD6B PAWR PBRM1 PC PCDHA1 PCLO PCNT PCYT1A PDE10A PDE4B PDE4D PDLIM5 PDPR PDXK PDYN PENK PER1 PER2 PER3 PHOX2B PI4K2B PI4KA PICK1 PIK3C2A PIK3C3 PIK3CG PIP4K2A PKIA PLA2G2D PLA2G4A PLAA PLCB1 PLCB4 PLCD1 PLCD4 PLCE1 PLCG1 PLCG2 PLCXD3 PLD1 PLD2 PLEKHA5 PLEKHB1 PMCH PNMT POFUT2 POLG POMC PON1 POU3F2 PPARD PPARGC1A PPM1H PPP1R1B PPP1R2 PPP2R2C PPP3CC PREB PREP PRKCA PRKCZ PRL PRLR PRNP PRODH PROKR2 PRR5 PRR5-ARHGAP8 PRRT2 PRSS35 PSMD9 PSRC1 PTGER4 PTGFR PTGIR PTN PTPN22 PTPRD PTPRG PTPRN2 PTPRO PVALB PYY QDPR RAB2A RANGAP1 RAPGEF4 RARA RARB RARG RBFOX1 RELN RETN RFC4 RFX4 RGS4 RGS5 RNF213 RNPEPL1 ROR1 RORA RORB RPTOR RTN4 RTN4R RUBCN RXRA RXRB RXRG S100B S1PR1 SCG5 SCN7A SCN8A SCT SDC2 SDCCAG8 SDK1 SEMA3D SERPINA1 SERPINA6 SEZ6L SH3KBP1 SHANK2 SHANK3 SHBG SHMT1 SHMT2 SIRT1 SLC12A6 SLC15A1 SLC17A6 SLC17A7 SLC18A1 SLC18A2 SLC1A1 SLC1A2 SLC1A3 SLC1A4 SLC1A6 SLC1A7 SLC22A6 SLC24A3 SLC25A12 SLC2A2 SLC2A3 SLC30A4 SLC30A8 SLC38A1 SLC39A3 SLC39A8 SLC6A1 SLC6A11 SLC6A12 SLC6A13 SLC6A2 SLC6A3 SLC6A4 SLC6A5 SLC6A9 SLITRK1 SLITRK2 SLITRK6 SLTM SMCO1 SMG6 SNAP23 SNAP25 SNAP29 SNAP91 SNCA SOD2 SORCS2 SP4 SP8 SPAG16 SPR SPTLC3 SRD5A1 SRD5A2 SRR SST SSTR1 SSTR2 SSTR3 SSTR4 SSTR5 ST3GAL1 ST7 ST8SIA2 STAC STIM1 STK24 STX1A SYN1 SYN2 SYN3 SYNE1 SYNGR1 SYNJ1 SYT1 TAAR6 TAC1 TAC3 TACR1 TACR2 TAF3 TAOK2 TAP2 TBX1 TBXT TCF4 TCF7L1 TCF7L2 TDO2 TDRD9 TEAD1 TENM4 TENT5A TFAP2B TFIP11 TFRC TGIF1 TGOLN2 TH THSD7A TIMELESS TLR2 TLR4 TM4SF19 TMCO1 TMEM243 TMEM44 TNF TNK2 TNNI3K TOM1 TP53 TPH1 TPH2 TRANK1 TRDN TRH TRHR TRIM9 TRPA1 TRPC4AP TRPM2 TSBP1 TSC1 TSC2 TSNAX TSPAN8 TSPO TTN TUB TUBA1A TUBA8 UBE2H UBE3A UBL5 UBXN7 UCN UGT1A4 UGT2B10 UHMK1 USP46 VAMP2 VAMP3 VAMP7 VAPA VDR VEGFA VIP VIPR1 VIPR2 VWA8 WDR53 WFS1 WHRN WNT2 WNT2B WNT7A XBP1 XXYLT1 YWHAE YWHAH ZBBX ZBED4 ZDHHC1 ZDHHC19 ZDHHC8 ZFAND6 ZFAT ZGPAT ZNF300 ZNF385D ZNF536 ZNF804A

Column: 12864_2017_3667_MOESM4_ESM.xlsx-Sheet1-Bowel_Disorder_non_IBD
Caption: We retrieved from the literature [17–2**4**]  Total number of genes of each comorbid condition utilized for this study. Highlighted in blue are ASD sibling disorders. (XLSX 135 kb)
Genes (465): ABCB1 ABCC2 ABCG2 ABL1 ABO ACE ADH1B ADIPOR2 ADRB2 AGT AGTR1 AGTR2 AICDA AKT1 AKT2 ALDH1A2 ALDH2 APAF1 APC APEX1 APLNR AR ASCC1 ATF2 ATG16L1 ATM AURKA B2M BACH2 BAG6 BAK1 BARX1 BAX BCL2 BCL2L1 BDNF BGN BIRC3 BIRC5 C4BPA CAPN10 CAPN14 CAPN2 CAPN9 CASP10 CASP2 CASP4 CASP7 CASP8 CASP9 CAT CBS CCK CCL2 CCL20 CCL26 CCL4 CCL5 CCND1 CD14 CD70 CDC42 CDKN1A CDKN2A CDX1 CDX2 CFLAR CFTR CHEK2 CHST2 CHUK CLCA1 CMA1 COL1A1 COL1A2 COL3A1 COMT CRH CRP CRTC1 CSF2 CTHRC1 CTLA4 CTNNB1 CX3CR1 CXCL16 CXCL8 CXCR1 CXCR2 CYBA CYP19A1 CYP1A1 CYP1A2 CYP2C19 CYP2C9 CYP2E1 CYP3A4 DAB2 DAD1 DCAF13 DEFB1 DIDO1 DNMT1 DNMT3A DSG1 EDN3 EDNRB EGF EGFR EGR1 EMSY ENG EPHX1 EPPK1 ERBB2 ERCC1 ERCC2 ERCC4 ERCC6 F2RL1 F5 FAS FASLG FCGR2A FCN2 FCRL3 FGF2 FGF8 FGFR4 FHIT FLG FLT1 FN1 FOS FOSB FOXC1 FOXF1 FOXP1 FUT2 FUT3 FUT6 GAB1 GCG GCKR GDF7 GH1 GH2 GHRL GJA4 GNB3 GPER1 GPR35 GPX1 GPX2 GPX3 GPX4 GSK3B GSTM1 GSTP1 GSTT1 GUCA2B GYPB HFE HIF1AN HLA-A HLA-B HLA-C HLA-DQA1 HLA-DQB1 HLA-DRB1 HNMT HRAS HRH2 HSPA1A HSPA1B HSPA1L HSPA2 HTR1A ICAM1 IFIH1 IFIT3 IFNAR1 IFNAR2 IFNG IFNGR1 IFNGR2 IGF1 IGF1R IGF2 IGFBP3 IKBKB IKBKG IL10 IL10RA IL10RB IL12A IL12B IL12RB1 IL13 IL13RA1 IL13RA2 IL16 IL17A IL17F IL18 IL18RAP IL1A IL1B IL1R1 IL1R2 IL1RN IL2 IL23R IL25 IL27 IL2RA IL2RB IL32 IL33 IL4 IL4R IL5 IL5RA IL6 IL6R IL6ST IRAK1 IRAK2 IRAK3 IRAK4 IRGM ITGAL ITGAM ITGAX ITGB2 ITGB3 JAK1 JAK2 JAZF1 JUND KCNQ3 KDR KIF26B KIR2DL1 KIR2DL2 KIR2DL3 KIR2DL4 KIR2DL5A KIR2DS1 KIR2DS2 KIR2DS3 KIR2DS4 KIR2DS5 KIR3DL1 KIR3DL2 KIR3DL3 KIR3DS1 KRAS LACC1 LEP LEPR LHX4 LTA LTBP1 LTBP4 MALT1 MAPK1 MAPK11 MAPK12 MAPK13 MAPK14 MARK1 MBL2 MC4R MDM2 MEFV MIF MLH1 MMP1 MMP12 MMP13 MMP14 MMP2 MMP3 MMP7 MMP9 MPO MROH9 MSH2 MSR1 MSRA MTHFD1 MTHFR MTOR MTR MTRR MUC1 MUC2 MUC5B MUC6 MVK MYO9B NDFIP1 NDUFB3 NFE2L2 NFKB1 NFKBIA NGF NHERF4 NOD1 NOD2 NOG NOS2 NOS3 NQO1 NR0B2 NR1H4 NR1I2 NXPH1 OCA2 ODC1 OGG1 OPCML P2RY4 PARP1 PARP10 PCNA PCYT1A PDCD5 PDGFB PDGFRA PDGFRB PECAM1 PERP PGC PIK3C2A PIK3CA PIK3CB PLAT PLAU PLCE1 PLCL1 PLEC POLR1G POMC PPARA PPARD PPARG PPP1R13L PRDM1 PRKCE PRKCH PRKG1 PSCA PTCH1 PTEN PTGS1 PTGS2 PTPN11 PTPN22 PYY RAD50 RASGRP1 RBP2 RET RIGI RUNX3 S100A12 SCN5A SELE SELENOP SELENOS SELL SELP SERPINE1 SH2B3 SIGLEC8 SLC19A1 SLC26A9 SLC4A4 SLC6A14 SLC6A4 SLC9A3 SLCO1B1 SMAD1 SMAD2 SMAD3 SMAD4 SMAD5 SMAD6 SMAD7 SMURF1 SMURF2 SOCS2 SOD1 SOD2 SPATA17 SPINK5 SSPN STAT1 STAT3 STAT4 STAT6 TACR2 TBX5 TBXT TCN2 TFF1 TFF2 TFF3 TGFB1 TGFB2 TGFB3 TGFBR1 TGFBR2 TGFBR3 TIMP1 TIMP2 TIMP3 TIMP4 TJP1 TLR1 TLR10 TLR2 TLR3 TLR4 TLR5 TLR7 TLR8 TLR9 TMEM67 TNF TNFRSF10A TNFRSF1A TNFRSF1B TNFRSF6B TNFRSF8 TNFSF15 TP53 TP53BP1 TPH1 TPO TRAF1 TRAF2 TRAF3 TRAF4 TRAF5 TRB TRPV1 TSC2 TSLP TYK2 TYMP TYMS UBASH3A UGT1A6 VASN VCAM1 VCAN VEGFA VIP WDR36 XPC XRCC1 XRCC3
